Source: Rummagene, which extracts columns of genes from supplementary tables. Genes are given as human symbols even where the study used another organism, and not in the table's order.

Genes (6): ABCB1, AFP, ALDH1A1, BCL2, CD44, PROM1
Column: 12885_2016_Article_2094.nxml--Gene
Caption: the manufacturer. Reverse transcribed cDNA was produced with iScriptTM cDNA synthesis kit (Bio-Rad, Cat No**1**)  Specific primers used in qPCRAFPCD133CD44ALDH1A1ABCB1EpCAMBcl-2β-actin

Paper: PMC4743091
